Source: Rummagene, which extracts columns of genes from supplementary tables. Genes are given as human symbols even where the study used another organism, and not in the table's order.

Genes (8): GAPDH AKT3 FOXO4 FOXO1 AKT2 BGLAP FOXO3 AKT1
Column: v1.xml-Table_1-Name

Paper: PMC4270841
